Source: Rummagene, which extracts columns of genes from supplementary tables. Genes are given as human symbols even where the study used another organism, and not in the table's order.

Genes (20): LCN2, MMP9, ITGAM, QPCT, ORM1, BST1, TIMP2, P2RX1, HP, OSCAR, CLEC4D, MCEMP1, TCN1, SLPI, ARG1, SLC2A3, OLFM4, CEACAM8, CLEC5A, CAMP
Column: sj-xlsx-3-imr-10.1177_0300060520979856.xlsx-Table_S2-Unnamed_1
Caption: sj-xlsx-3-imr-10.1177_0300060520979856 - Supplemental material for Bioinformatics analysis identifies potential diagnostic signatures for coronary artery disease  Click here for additional data file

Paper: PMC7840986
